Source: Rummagene, which extracts columns of genes from supplementary tables. Genes are given as human symbols even where the study used another organism, and not in the table's order.

Genes (9): C12orf57, C2, C3, C4A, C5, C6, C7, C9, SUPT20H
Column: main.pdf-3-Compd

Genes (8): ACKR2, C7, CENPX, DIO2, DIO3, MAB21L3, UBA7, USE1
Column: main.pdf-3-Compd_1

Paper: PMC10205138
